Paper: PMC3669416 (part 1 of 10)
Source: Rummagene, which extracts columns of genes from supplementary tables. Genes are given as human symbols even where the study used another organism, and not in the table's order.

Column: pone.0064838.s006.xls-Sheet1-GROUP1_204
Caption: present in every module of wTP53 and mTP53 PPIN using GeneCodis3 are presented in **Datasets S6**  The proteins belonging to different modules of wTP53 network and their GO term enrichment analysis. (XLS)  Click here for additional data file
Genes (200): ADRB2, AFDN, AKAP13, AKT1, ALB, ANKHD1-EIF4EBP3, ANKS1A, ARAF, ARHGEF2, ARHGEF7, ARRB1, ARRB2, ATP5F1A, BAD, BAIAP2, BRAF, C1QBP, CCAR1, CDC5L, CDK16, CDK17, CDK5, CEP95, CGN, CGNL1, CHAF1A, CLASP1, CLK2, CLK3, CPAP, CRTC2, CRTC3, CSNK1D, DCAF7, DCC, DDX27, DDX39B, DENND4A, DFFA, DISC1, DOCK7, DYRK1A, EDC3, EML3, EPB41L2, EPB41L3, ERBB3, ERC1, EXO1, FAM13B, FAM53C, FKBP14, FKBP2, FKBP3, FRMD6, FRYL, FYRD1, GABARAP, GABARAPL2, GBF1, GNL3L, GORAB, GSK3A, GSK3B, HDAC4, HDAC6, HDAC7, HIVEP2, HMMR, IGF1R, ING1, IRS2, ITPRID2, KIAA0930, KIF1B, KIF1C, KIF23, KIF5B, KIF5C, KLC1, KLC2, KLC3, KLC4, KLHL12, KMT5B, KRT31, KRT33B, KRT85, LAMP2, LARP1, LSR, LUC7L2, MAGOHB, MAP3K2, MAP3K3, MAPK1, MAPK3, MAPK9, MARK2, MARK3, MBIP, MFAP1, MICALL1, MIEF1, MPHOSPH9, MPRIP, MSL2, MTBP, MTOR, MYCBP2, MYH10, NADK, NASP, NDEL1, NEDD4, NEDD4L, NEFL, NOLC1, NOTCH4, OPTN, OSBPL3, PA2G4, PAK1, PAK1IP1, PAK4, PARD3, PCM1, PI4KB, PIK3C3, PIK3R1, PPFIBP1, PPIG, PPM1D, PRKCA, PRKCB, PRKCD, PRKCG, PRKCQ, PRKCZ, PRPF38B, PSMD4, PTK2, PTPN3, RAB11FIP2, RAB8A, RABEP1, RABGEF1, RAC1, RACGAP1, RAD23A, RAF1, RAI14, RALGPS2, RALY, RASAL2, RASSF8, RBCK1, RCN2, RIPOR2, RMDN3, RNF31, RPS27, RPS27L, RPS6KB1, S100A2, SAMD4A, SAMD4B, SAMSN1, SFN, SH3BP4, SH3BP5L, SHCBP1, SON, SRGAP2, SRSF10, SYNPO, SYNPO2, TBC1D1, TERT, THRAP3, TIAM1, TJP2, TLX3, TMEM102, TNIK, TRA2A, TRA2B, TRIM13, TSC1, TUBA3C, UBC, USP42, USP8, WDR62, WNK1, WWTR1, YWHAE, YWHAG, YWHAQ, YWHAZ

Column: pone.0064838.s006.xls-Sheet1-GROUP2_151
Genes (149): AMFR, ANTKMT, ANXA7, ARL15, ARPC3, ARR3, B2M, BAG2, BAG6, BIRC2, BIRC3, BRD7, CASP10, CASP2, CASP6, CASP8, CCDC85B, CD27, CDK4, CFLAR, CHGB, CHN2, CNBP, COPS6, CRIPTO, CRMP1, CSNK1A1, CSTF2, CTSB, CTSE, CTSL, DAZAP2, DIABLO, DNAJB11, DPT, DRC9, EDN1, EEF1G, EFEMP2, ELP1, FZD4, GADD45A, HEXD, HGS, HIVEP3, HNRNPUL1, IGF2, IGFBP5, IKBKB, IMMT, ITCH, KHDRBS1, KIAA0408, KRT18, LAMA4, LAPTM4A, LRIF1, LTBR, MAGED1, MAP3K14, MAP3K5, MAPK6, MAVS, MED31, MEST, MLF2, MRPL28, NBL1, NDUFA6, NDUFB11, NGFR, NOMO1, PAFAH1B3, PIN1, PLK1, PLPP2, PLPPR3, POLR1E, PPP2R1A, PPP2R1B, PPP2R2B, PPP2R2C, PPP2R2D, PPP4C, PRMT2, PSMD11, PTH, PTPRS, RABAC1, RCC1, REG1B, RILPL2, RIPK1, RIPK2, RNF11, RNF185, ROBO1, RPLP1, RPS27A, SAT1, SDC3, SEC61B, SEL1L3, SERPINB9, SERPINH1, SETDB1, SIVA1, SMN1, SPOP, SPTSSA, SRGN, STX5, STXBP1, TAC1, TANK, TF, TK1, TNFAIP3, TNFRSF11A, TNFRSF12A, TNFRSF14, TNFRSF17, TNFRSF18, TNFRSF1A, TNFRSF1B, TNFRSF9, TNFSF9, TOMM20, TP53, TRADD, TRAF1, TRAF2, TRAIP, TRIM27, TRIM37, TSC22D1, TSPAN10, TTR, TUBB2A, TUBB3, UBE2A, UBE2D1, UBE2U, UBE2Z, UBL4A, USP2, VIM, XRN1, ZBTB21

Column: pone.0064838.s006.xls-Sheet1-GROUP3_183
Genes (181): ABL1, ANP32A, APEX1, AR, ASF1A, ATF3, ATM, ATRIP, BAIAP2L1, BANP, BAZ1B, BAZ2A, BCL3, BRD2, BRD4, CALCOCO1, CBX3, CBX7, CCNG1, CDH1, CDK9, CDKN1A, CDKN2A, CENPA, CHEK2, CRB2, CREBBP, CTBP1, CTBP2, CTCFL, CTDP1, DAXX, DDX17, DEK, DHFR, DHX15, DNAJC9, DTX3L, DYRK2, E2F1, EHMT1, EID1, EP300, ERCC6, ESR1, FGFR3, FOXO1, FOXO3, FOXO4, G3BP2, GATA3, GATAD2A, GATAD2B, GNL3, GTF2E1, GTF2F2, H2AC20, H2AX, H2BC21, H3-3A, H3-4, H3C1, H3C6, H4C1, HAT1, HDAC1, HDAC3, HDAC5, HDAC8, HDGF, HEXIM1, HIF1A, HJURP, HSP90AA1, HSPA1A, HSPA4, HSPA8, HSPA9, INSM1, KAT2A, KAT2B, KAT5, KAT6A, KAT7, KAT8, KDM4A, KMT2A, KMT5A, KMT5C, L3MBTL2, LBR, MCM2, MCM3, MCM4, MCM5, MCM6, MCM7, MDC1, MDM2, MDM4, MGMT, MLLT3, MORF4L1, MORF4L2, MSL3, MTA1, NCOR1, NCOR2, NOTCH1, NPM1, NR1H2, NR1H4, NR3C1, NUCLEOLIN, NUMB, PARP10, PBRM1, PCNA, PDE4D, PDLIM7, PELP1, PHF8, PML, PRMT1, PRMT5, PRMT7, PSME3, PYHIN1, RACK1, RB1, RBBP4, RBBP6, RBBP7, RCHY1, RFFL, RFWD3, RPA1, RPA2, RRM2B, RUNX3, RYBP, S100A1, S100A4, S100A6, S100B, SENP3, SERP1, SETD7, SFMBT1, SIRT7, SMAD1, SMARCA5, SMG7, SMURF1, SNAI1, SOX4, SRC, STUB1, SUMO1, SUMO2, SUV39H1, TAF1, TAF1A, TAF1B, TBP, TERF1, THAP7, TP53BP1, TP73, TRIM28, TSG101, UBA2, UBE2G2, UBE2I, UBE4B, UIMC1, USP10, USP7, XRCC6, YY1, ZNF668

Column: pone.0064838.s006.xls-Sheet1-GROUP4_81
Genes (80): AGO3, AQR, BCLAF1, BTRC, CLK1, CLSPN, COP1, COPS3, COPS4, COPS5, COPS8, CSNK2A1, CSNK2B, CUL1, CUL4A, DDB1, EEF2, EIF5A, FBXW11, GNAS, HNRNPH1, INSIG2, IPO13, IRF8, KLHL13, LUC7L3, MEPCE, NDRG1, NEDD8, NOP56, PABPC1, PCK1, PDCD4, PHIP, PLA2G2A, POU5F1, PRNP, PRP4K, PRPF19, PRPF40A, PSMA3, PSMA7, PSMC1, PSMC3, PSMC4, PSMC5, PSMC6, PSMD1, PSMD10, PSMD2, PUF60, RAD21, RASSF1, RCBTB2, RIC8A, RNPS1, RPAP1, RPL11, RPL23, RPL26, RPL5, RPS3, RPS7, RRP1B, SF3B3, SNRNP200, SRRM1, SRRM2, SRSF3, STAU1, SURF2, TP63, TRIM21, UCHL1, UCHL5, USHBP1, USP25, USP28, WRAP73, YAP1

Column: pone.0064838.s002.xls-Sheet1-GROUP1_18
Caption: enrichment analyses for modules of wHTT and modules of mHTT network are shown in **Datasets S2**  The proteins belonging to different modules of wHTT network and their GO term enrichment analysis. (XLS)  Click here for additional data file
Genes (15): AGO2, AGO3, AGO4, DDX20, DHX58, DICER1, GEMIN2, GEMIN4, GIGYF2, HDAC5, IPO8, PRMT5, RBM4, TNRC6A, TNRC6B

Column: pone.0064838.s002.xls-Sheet1-GROUP2_66
Genes (65): ACTL6B, ADD3, BCL2, BID, BIRC2, BIRC3, BIRC5, BIRC7, BMX, BTRC, CASP10, CASP2, CASP3, CASP6, CASP8, CBS, CFLAR, DBNL, DCC, EIF6, FBXW11, FXR2, GORASP1, GRIPAP1, HCLS1, HIP1, HIP1R, HSPB1, HSPD1, HSPE1, HTT, IFT57, LCORL, MAD2L1, MAP3K14, MAPK6, MCL1, NDUFS1, NUB1, ODF2L, PARG, PFDN1, PLK1, PRKACA, PRKAR1A, PRSS23, PSMA6, PSMC3, RBBP8, RBX1, RPS10, SMAD6, SPEN, TBK1, TBKBP1, THAP11, TNF, TP63, TRAF3, TUBG1, UBC, UBD, USO1, VTA1, XIAP

Column: pone.0064838.s002.xls-Sheet1-GROUP3_79
Genes (79): ABL1, ACTN2, ADAM22, ADGRB1, ADRB1, ASIC3, CACNG2, CASK, CBL, CD46, CRIPT, CTTN, DLG1, DLG2, DLG3, DLG4, DLGAP1, DLGAP2, DLGAP3, DLGAP4, DYNLL1, DYNLL2, EGFR, ERBB2, ERBB3, ERBB4, EXOC4, FLOT1, FYN, FZD1, FZD2, FZD4, FZD7, GRIA2, GRIA3, GRIK1, GRIK2, GRIK5, GRIN2A, GRIN2B, GRIN2C, GUCY1A2, HDAC6, HGS, HTR2A, HTR2C, INPPL1, INSR, KCNA1, KCNA2, KCNA4, KCNA5, KCND2, KCNJ12, KCNJ2, KCNJ4, KHDRBS1, KIF13B, LGI1, LIN7A, LIN7B, LRP2, LRRC1, LRRC7, NLGN1, NLGN2, NLGN3, NLGN4X, NOS1, PRKCA, PRKN, PTK2B, PTK6, PTPRG, SEMA4C, SHANK2, SORBS1, STAP2, SYNGAP1

Column: pone.0064838.s002.xls-Sheet1-GROUP4_18
Genes (16): ABL2, CDC42, HPCA, KIF17, KIF3A, KIFAP3, LRP1, LRP8, MAP2K4, MAP3K10, MAP3K11, MAP3K4, MAPK8IP1, MAPK8IP2, NEUROD1, RAC1

Column: pone.0064838.s002.xls-Sheet1-GROUP5_82
Genes (82): AKT1, BCL3, BCORL1, BLM, BRCA1, CARM1, CBX4, CDYL, CHD3, CREBBP, CTBP1, CTBP2, EHMT1, EHMT2, EP300, FOXP1, FOXP2, GMNN, GTF2B, H3-4, HDAC1, HDAC2, HDAC3, HDAC4, HDAC9, HEY2, HGD, HIC1, HSD11B2, IKZF1, IKZF4, INSM1, KAT2A, KAT2B, KDM1A, KDM5C, KMT2A, LCOR, MAPK1, MAPK14, MDM2, MECOM, MEF2A, NCOA3, NCOR1, NFATC2, NFYC, NRIP1, NUP153, PNN, RCOR1, REST, RNF2, RREB1, SATB1, SENP3, SERPINH1, SIN3A, SIN3B, SMARCA4, SMARCC2, SMARCE1, SOBP, SOX2, SP1, SREBF2, SUB1, SUMO1, SUMO2, TBL1X, TBP, TCF7L2, TGIF1, TP53, TP73, UBE2I, WIZ, ZBP1, ZDHHC17, ZEB1, ZNF217, ZNF219

Column: pone.0064838.s002.xls-Sheet1-GROUP6_8
Genes (8): APC, GTF2E2, NUP107, NUP205, NUP93, NUP98, RAD21, TPR

Column: pone.0064838.s002.xls-Sheet1-GROUP7_35
Genes (34): AFDN, ASH2L, ATAD3A, CABIN1, CEP126, CLTC, COPS5, CTNNA1, DIAPH1, DISC1, DNM1, EXOC1, HIRA, ITSN2, KAT8, MAP1A, MAP4K3, MAPK7, MEF2D, MEN1, MYO1G, RBBP5, SEMA6A, SLC25A12, SNCA, SRGAP2, TCF4, VCL, WAS, WIPF1, YLPM1, YWHAE, YWHAG, YWHAQ

Column: pone.0064838.s003.xls-Sheet1-GROUP1_643
Caption: The proteins belonging to different modules of mHTT network and their GO term enrichment analysis. (XLS)  Click here for additional data file
Genes (636): AATF, ABCA1, ABCD3, ABL1, ACACA, ACADM, ACE2, ACTA2, ACTC1, ADNP2, AFG3L2, AGT, AIFM1, AIMP2, AKAP5, AKAP8L, AKAP9, AKT1, AMBRA1, ANXA1, ANXA4, ANXA7, APAF1, APBB1IP, APC, APOH, APP, APPBP2, ARHGAP17, ARHGAP29, ARHGDIA, ARHGEF6, ARMC1, ARR3, ARRB1, ARRB2, ASAP1, ATF1, ATG14, ATG3, ATG5, ATG7, ATP5MF, ATXN3, BABAM2, BAG1, BAG2, BAG5, BAIAP2L1, BAK1, BAX, BCAP31, BCL2, BCL2L1, BCR, BECN1, BID, BIN1, BIRC2, BIRC5, BRCC3, BRF2, BRWD1, BTRC, C1QBP, CALM1, CAMK2A, CAMK2G, CAMKK2, CARS1, CASK, CASP1, CASP10, CASP14, CASP2, CASP3, CASP4, CASP6, CASP7, CASP8, CASP8AP2, CASP9, CBL, CBLC, CCAR1, CCDC14, CCT5, CD101, CD4, CD40, CD99, CDC37, CDC37L1, CDC42, CDCA5, CDH1, CDK4, CDKN2A, CFLAR, CFP, CHCHD2, CHUK, CIAO1, CIAO2B, CIC, CKMT1B, CLINT1, CLIP1, CLU, CMYA5, CNN1, COBL, COBLL1, COL9A2, COP1, COPB2, COPS5, CPSF6, CRADD, CSK, CSN2, CSNK1A1, CSNK2A2, CSNK2B, CTTN, CUL1, CUL9, CYFIP2, DAPK1, DBI, DBNL, DCAF6, DCTN1, DCTN2, DCUN1D1, DDAH1, DEDD, DEDD2, DEPTOR, DHFR, DLG4, DMXL1, DNAJA1, DNAJB1, DNAJB2, DNAJC13, DNAJC3, DNM1, DNM1L, DNM2, DOCK11, DOCK3, DPPA4, DPYSL4, DST, DVL2, DYNC1H1, DZIP3, EEF2, EGFL6, EGFR, EHBP1, EIF3B, EIF3C, EIF3E, EIF3F, EIF4EBP1, EIF6, ELF3, EMD, EPAS1, EPS15, EWSR1, EXOSC5, EZR, FADD, FAF1, FANCC, FARSA, FAS, FASLG, FBP1, FBXO11, FBXO42, FBXO9, FCHSD1, FEZ1, FIS1, FKBP1A, FKBP4, FKBP8, FMNL1, FN1, FTH1, FZD7, G3BP1, G3BP2, GABARAPL1, GABBR2, GABRD, GAP43, GAPDH, GAS7, GBA1, GIT1, GNAS, GNL3L, GOPC, GOT2, GP6, GPHN, GPR37, GRB2, GRB7, GRIK5, GRIN2B, GRK4, GRK5, GRM5, GSK3B, GSPT1, GSTP1, H2AX, HBZ, HERC1, HERC2, HERC3, HERPUD1, HES1, HGS, HIP1, HIPK3, HK2, HLA-DRA, HLA-DRB1, HLA-DRB3, HLA-DRB4, HLA-DRB5, HMMR, HNRNPC, HNRNPK, HOMER1, HOXD13, HSF1, HSP90AA1, HSPA13, HSPA1A, HSPA1L, HSPA4, HSPA5, HSPA8, HSPA9, HSPB1, HSPD1, HTR2C, HTRA2, HTT, HUWE1, IFT57, IGF1R, IKBKB, IKBKG, INSIG2, IQGAP1, IRF3, IRF7, IRF8, IRS1, ITCH, ITGA6, JOSD1, KARS1, KCNE3, KCNH1, KCNN2, KCNN3, KCNN4, KCTD17, KHDRBS1, KIAA0408, KIF1B, KLHL42, KPNA3, KRAS, LACTB, LAMA3, LANCL1, LIMK1, LMO7, LRPAP1, LRRK2, LTF, LUC7L, LY96, MAGEA11, MAGED1, MAP1LC3A, MAP1LC3B, MAP3K14, MAP3K5, MAP4K2, MAPK14, MAPK8, MAPKAP1, MAPT, MATR3, MAVS, MBIP, MDM2, MDM4, METAP2, MFN1, MFN2, MICALL1, MIEF2, MIP, MLF1, MLF2, MLST8, MMS19, MSN, MT-ATP8, MTOR, MXD3, MYBPC1, MYCBP2, MYH9, MYLK, MYO7A, MYO9B, NAGK, NAP1L5, NBL1, NBR1, NCF4, NDN, NDRG1, NDUFB9, NEB, NEDD8, NEXN, NFATC4, NFE2, NFKBIA, NFX1, NGFR, NLRC4, NLRP1, NOC2L, NOD1, NOL3, NOL7, NOS3, NOTCH1, NOTCH4, NPAT, NRBF2, NRGN, NT5C2, NTRK1, NUB1, NUMB, NUP98, OGA, OPALIN, OPRM1, OPTN, OSMR, OSTF1, OTUB1, OTUD1, OTUD5, P4HB, PA2G4, PABPC4, PACSIN1, PACSIN2, PACSIN3, PAFAH1B2, PAK1, PAM, PCK1, PDCD2, PDCD7, PDE1A, PDGFRB, PDIA2, PDK1, PDPK1, PEA15, PEX11A, PEX11B, PEX11G, PFDN1, PHACTR4, PICK1, PIDD1, PIK3C3, PIK3CA, PIK3R4, PINK1, PKM, PLAAT3, PLCD1, PLCG1, PLD2, PMVK, PPEF1, PPEF2, PPID, PPIL2, PPP2R2A, PRDX1, PRKAA1, PRKAA2, PRKCA, PRKCD, PRKCI, PRKCZ, PRKG1, PRKN, PRLR, PRMT3, PRPF40A, PRR5, PSEN1, PSEN2, PSMA1, PSMA3, PSMA4, PSMC2, PSMC3, PSMC5, PSMD10, PSMD12, PSMD2, PSMD4, PSME3, PTEN, PTGES3, PTGS2, PTK2, PTOV1, PTPRA, PTPRO, PWP1, QRICH2, RAC1, RAD23A, RAD23B, RAF1, RALA, RALB, RALBP1, RALGDS, RAP1A, RASA1, RASD2, RB1CC1, RCHY1, RDX, RFWD3, RGS2, RGS20, RHEB, RHOA, RIC8A, RICTOR, RIPK1, RIT2, RNF185, RNF41, RNF43, RPL11, RPL13A, RPL22, RPL23, RPL23A, RPL26, RPL35A, RPL5, RPLP1, RPP14, RPS14, RPS15A, RPS3, RPS4Y1, RPS6, RPS6KA1, RPS6KA3, RPS6KB1, RPS7, RPTOR, RRAS2, RTKN2, RTL5, RTL8A, RUBCN, RUBCNL, RYBP, S100A4, S100B, SCAPER, SCLT1, SCN5A, SDHC, SEH1L, SEPTIN5, SEPTIN8, SERPINI2, SERTAD1, SFN, SH3GL1, SH3GL2, SH3GL3, SH3KBP1, SHC3, SIRT3, SIVA1, SLC11A2, SLC27A4, SLC6A3, SLC9A1, SLF2, SLX1B, SMC1A, SMC3, SNCA, SNCAIP, SNRPB2, SNTA1, SNX6, SPAG9, SPTBN1, SQSTM1, SRP14, SRRM2, SRSF10, SRSF5, SSB, STAG1, STIM2, STIP1, STK11, STK4, STUB1, STX8, SUMO4, SYK, SYN1, SYNE2, SYNJ1, SYT1, SYT11, SYVN1, TAB2, TBC1D7, TBK1, TELO2, TEP1, TERF1, TERT, TFF1, TGM2, THAP12, THOP1, TMCO6, TNFAIP3, TNFRSF10A, TNFRSF10B, TNFRSF1A, TNIP3, TNNT1, TNNT3, TOE1, TOLLIP, TOMM20, TP53BP2, TPM4, TPT1, TRABD, TRADD, TRAF1, TRAF2, TRAF6, TRDN, TRIAP1, TRIM32, TRIM63, TRPV6, TSC1, TSG101, TUBA1A, TUBG1, TXN, UBC, UBE2E2, UBE2G1, UBE2J1, UBE2L3, UBE2L6, UBE2N, UBE3A, UBE4B, UBQLN1, UCHL1, UCHL5, UFD1, UGDH, UIMC1, USP10, USP11, USP16, USP2, USP20, USP25, USP42, USP7, USP9Y, UVRAG, VAV1, VBP1, VHL, VIM, WAS, WASL, WBP4, WDR48, WIPF1, XIAP, YWHAE, YWHAQ, YWHAZ, ZBTB24, ZNF639, ZNHIT1

Column: pone.0064838.s003.xls-Sheet1-GROUP3_377
Caption: The proteins belonging to different modules of mHTT network and their GO term enrichment analysis. (XLS)  Click here for additional data file
Genes (368): ABCD4, ACD, ADH5, AGBL2, AGO1, AGO2, AIRE, AKAP6, ANAPC2, ANAPC5, ANAPC7, ANKRD2, ANKRD24, ANTKMT, ANXA3, APEX1, APTX, ARAP1, ARIH2, ARL15, ARL3, ASPM, ATF7IP2, ATM, ATP23, ATP6V1E1, ATR, ATRX, ATXN1, AURKB, AXIN1, BACH1, BARD1, BAZ1A, BICRAL, BLM, BMP1, BRCA2, BTBD2, BTG1, CABLES1, CABLES2, CBX8, CCDC106, CCDC124, CCL18, CCNA2, CCNB1, CCND3, CCNE1, CCNG1, CDC14A, CDC14B, CDC16, CDC20, CDC27, CDC5L, CDC6, CDC73, CDK1, CDK2, CDK3, CDK5, CDK5RAP2, CDKN1A, CDKN2C, CEBPZ, CENPU, CFAP263, CHAF1A, CHD1L, CHEK1, CHEK2, CMTM6, COIL, COX17, COXFA4L2, CPSF1, CPSF2, CPSF3, CRIP1, CRMP1, CSTF2, CSTF2T, CUL7, DAB2IP, DDB2, DDX21, DDX49, DEAF1, DGCR8, DHX58, DHX9, DIAPH3, DICER1, DNTT, DOT1L, DPH1, E4F1, EBNA1BP2, EDC4, EEF1A1, EEF1G, EFEMP2, EFNA1, EIF2AK2, EIF2S1, EIF2S2, EPHA3, ERH, ETHE1, EZH2, FARSB, FOXM1, FTSJ3, FUS, FXYD6, GADD45A, GADD45G, GAL3ST4, GNL3, GSE1, GSTM4, GTPBP4, GZMA, H1-2, H3C6, HACL2, HAP1, HDGF, HECW2, HES6, HMGB1, HMGB2, HMOX2, HNRNPCL1, HOXB3, HOXB6, HOXB7, HOXB9, HOXC4, HOXC6, HOXD11, HOXD3, HOXD8, HOXD9, IFI16, IGF2BP1, ILF2, ILF3, IMMT, ING4, ING5, JADE2, KANSL1, KAT7, KMT2E, KMT5A, KPNA4, KPNB1, L3MBTL1, LAMA4, LAMTOR5, LIG3, LIG4, LRIF1, LRPPRC, LYAR, MAD2L1BP, MAGEB18, MAPK10, MCM2, MDC1, MDH1, MGMT, MOV10, MPHOSPH6, MPP3, MRE11, MRPS9, MSH2, MSH6, MTHFSD, MYL9, NAA15, NAT10, NBN, NCAN, NIPSNAP3A, NIT1, NKRF, NOC3L, NONO, NOP2, NOP53, NPM1, NPRL3, NQO2, NUCLEOLIN, NUDT21, ORC2, ORC3, ORC4, ORC6, PADI4, PAEP, PAFAH1B3, PCDHA4, PCM1, PCNA, PDIA3, PDX1, PFN2, PGAM1, PHF1, PIN1, PIWIL1, PLAT, PLG, PLK3, PNP, POLA1, POLR1G, POT1, POU5F1, PPA1, PPME1, PPOX, PPP1CA, PPP1R13L, PPP2R5A, PPP4C, PQBP1, PRKDC, PRKRA, PRKRIP1, PSMD11, PTBP2, PTPRZ1, PTTG1, PUM3, PURA, QRSL1, QTRT1, RAB4A, RAD1, RAD51, RAI1, RAN, RANBP2, RAP1B, RBM39, RBM5, RCC1, RER1, RFC1, RFFL, RNF146, RNF20, RNF34, RNF38, RPA1, RPA2, RPS10, RPS25, RPS6KA5, RPS8, RRM2, RRM2B, RRN3, RYK, S100A8, SAP18, SARNP, SAT1, SELENOF, SENP3, SERBP1, SERPINB9, SET, SETDB1, SF3B1, SFPQ, SIRT6, SLTM, SMARCAD1, SMN1, SMYD2, SNAPIN, SNRPN, SNU13, SOX4, SPARC, SPSB1, SRRM1, SRSF4, STAU1, STAU2, STX5, SULT1E1, SUMO1, SUMO2, SUMO3, SUZ12, TAC1, TAF1C, TAF1D, TARBP2, TARDBP, TBCD, TERF2, TERF2IP, TFAP2A, TFAP2C, TFDP1, THAP8, TK1, TLE1, TLX3, TMPO, TOP1, TOP2A, TOPORS, TP53, TP53BP1, TP53INP1, TP53RK, TP73, TRIP13, TRMT11, TRPV1, TSPYL1, TTI1, TTK, TTLL5, UBE2A, UHRF2, UNC119, USF2, USO1, USP29, USP39, UTP14A, UTP3, VRK1, VRK2, WDR33, WRN, WT1, WWOX, XPC, XRCC1, XRCC4, XRCC5, XRCC6, XRN2, YBX1, ZBTB2, ZCCHC10, ZHX1, ZNF148, ZNF20, ZNF24, ZNF346, ZNF420, ZNF668, ZNF691, ZNF746

Column: pone.0064838.s003.xls-Sheet1-GROUP5_485
Caption: The proteins belonging to different modules of mHTT network and their GO term enrichment analysis. (XLS)  Click here for additional data file
Genes (480): ADD1, AHR, AKIP1, AR, ARID2, ARID4A, ARID4B, ARNT, ASF1A, ATF2, ATF3, ATF4, ATF6, ATF6B, ATF7IP, ATXN7, BANF1, BANP, BAZ1B, BCL11A, BCL11B, BCL3, BCL6, BCL6B, BHLHE41, BICRA, BMAL1, BRCA1, BRD2, BRD4, BRD8, BRMS1, BTAF1, CABIN1, CACNA1C, CALCOCO1, CARM1, CBFA2T2, CBX5, CCNA1, CCNC, CCND1, CCNH, CDK7, CDK8, CDK9, CEBPB, CEBPD, CHD3, CHD4, CHD8, CITED1, CITED2, CLOCK, COPS2, CREB1, CREBBP, CREG1, CREM, CRX, CTBP1, CTCF, CTCFL, CTNNB1, CUX1, CYP4V2, DACH1, DAXX, DDX17, DDX5, DEK, DHX30, DNMT1, DNMT3B, DPF2, DVL1, E2F1, E2F3, E2F4, EBF1, EDF1, EFCAB6, EGR1, EHMT1, EHMT2, EID1, ELF1, EP300, ERCC2, ERCC3, ERCC6, ESR1, ESR2, ESRRA, ESRRB, ESRRG, ETS1, ETS2, ETV6, FEZF1, FGFR1, FKBP3, FOS, FOSB, FOSL1, FOXF2, FOXO1, FOXO3, FOXO4, GABPA, GATA1, GATA3, GATA4, GATA6, GCM1, GLI3, GPS2, GRIP1, GTF2A1, GTF2A1L, GTF2A2, GTF2B, GTF2E1, GTF2E2, GTF2F1, GTF2F2, GTF2H1, GTF2H4, GTF2I, H2AC20, H2AC21, H3-3A, H3-4, H3C1, H4C1, H4C16, HABP4, HBP1, HCFC1, HDAC1, HDAC2, HDAC3, HDAC4, HDAC5, HDAC7, HDAC9, HEY2, HIC1, HIF1A, HIPK1, HIPK2, HMGA1, HMGA2, HNF1A, HNF4A, HNF4G, HOXA10, HOXA9, HOXB1, HOXB2, HOXB4, HOXC11, HOXD10, HOXD12, HOXD4, ID2, IFNAR2, IFRD1, IKZF1, IKZF2, IKZF3, IKZF4, ING1, ING2, IRF1, IRF2, IRF5, IRF9, ITGB3BP, JUN, JUNB, KAT2A, KAT2B, KAT5, KAT6A, KAT8, KDM1A, KDM5A, KDM5C, KLF1, KLF10, KLF11, KLF13, KLF16, KLF4, KLF5, KLF6, KLF8, KLF9, KMT2A, KPNA2, KPNA6, LBR, LDB1, LMO2, LMO4, LYL1, MAF, MAFK, MAGEA2, MAML1, MAP3K8, MAPK1, MAPK3, MBD2, MBD3, MBD3L1, MBD4, MCF2L2, MECOM, MECP2, MED1, MED17, MED21, MED25, MEF2C, MEF2D, MEIS2, MEN1, MIER1, MKNK1, MKX, MNAT1, MNT, MORF4L1, MORF4L2, MSL2, MTA1, MTA2, MTF1, MTPN, MXD1, MYB, MYBL1, MYBL2, MYC, MYOD1, MYOG, N4BP2, NCOA1, NCOA2, NCOA3, NCOA6, NCOR1, NCOR2, NEUROD1, NEUROG1, NFE2L2, NFKB1, NFKB2, NFKBIE, NFKBIZ, NFYA, NFYB, NFYC, NKX2-1, NKX2-2, NKX3-1, NKX3-2, NLK, NPAS2, NR0B2, NR1H2, NR1H3, NR1H4, NR2E1, NR2E3, NR2F1, NR3C1, NR4A1, NR4A2, NR5A1, NSD2, ONECUT1, PAPOLG, PARK7, PARP1, PAX6, PBX1, PCBD1, PCNT, PDLIM7, PECAM1, PELP1, PFDN5, PGR, PHB1, PHF12, PHOX2A, PIAS1, PIAS2, PIAS3, PIAS4, PLAGL1, PML, PNRC2, POGZ, POLR2A, POLR2B, POU1F1, POU2F1, POU2F2, PPARG, PPARGC1A, PPP1CC, PRAM1, PRDM2, PRMT1, PRMT5, PSIP1, PTMA, PTMS, PYGO2, RAG1, RARA, RB1, RBBP4, RBBP5, RBBP7, RBPJ, REL, RELA, RELB, REST, RLIM, RNF4, RPS6KA2, RRP8, RSF1, RUNX1, RUNX1T1, RUNX2, RUVBL1, RUVBL2, RXRA, SAP130, SAP25, SAP30, SAP30L, SATB1, SERPINH1, SETD1A, SETD2, SETD7, SF1, SIN3A, SIN3B, SIRT1, SKI, SKIL, SKP2, SMAD1, SMAD2, SMAD3, SMAD4, SMAD7, SMARCA2, SMARCA4, SMARCA5, SMARCB1, SMARCC1, SMARCC2, SMARCD2, SMARCE1, SMURF1, SNAPC2, SNAPC4, SND1, SNIP1, SNURF, SNW1, SOX2, SP1, SP3, SP4, SPI1, SPIB, SRC, SRCAP, SREBF1, SREBF2, SRF, SRY, SS18L1, STAT1, STAT2, STAT3, STAT6, SUB1, SUDS3, SUPT3H, SUPT7L, SUV39H1, TACC2, TADA1, TADA2A, TADA3, TAF1, TAF10, TAF11, TAF12, TAF13, TAF15, TAF1A, TAF1B, TAF1L, TAF2, TAF3, TAF4, TAF4B, TAF5, TAF5L, TAF6, TAF6L, TAF7, TAF7L, TAF8, TAF9, TAL1, TBL1X, TBP, TBPL1, TBPL2, TBX21, TCEA1, TCF12, TCF3, TCF4, TCF7L2, TDG, TFCP2, TGIF1, TGS1, THAP11, THRA, THRB, TLE5, TNIP2, TOP2B, TRERF1, TRIM24, TRIM27, TRIM28, TRIP4, TRRAP, TSC22D3, UBE2I, UBR5, UBTF, UNC5CL, USF1, USF3, USP22, VDR, WDR5, YY1, ZBTB16, ZBTB4, ZBTB7A, ZBTB7B, ZBTB9, ZDHHC17, ZEB1, ZFP36, ZMIZ1, ZMIZ2, ZMYM2, ZMYND11, ZNF76, ZWINT

Column: pone.0064838.s003.xls-Sheet1-GROUP6_7
Caption: The proteins belonging to different modules of mHTT network and their GO term enrichment analysis. (XLS)  Click here for additional data file
Genes (7): DLX2, MSX1, MSX2, PAX3, POU3F2, POU3F4, SOX10

Column: pone.0064838.s003.xls-Sheet1-GROUP7_22
Caption: The proteins belonging to different modules of mHTT network and their GO term enrichment analysis. (XLS)  Click here for additional data file
Genes (22): AURKA, BCOR, BRF1, CSNK2A1, CTDP1, DNAJB6, ELL, ELL3, FBXW7, GTF3C2, GTF3C3, GTF3C4, GTF3C5, MLLT1, MLLT3, MYCN, OGT, PAPOLA, POLR3C, POLR3F, RBP1, SIRT2

Column: pone.0064838.s005.xls-wTP53-COPS4
Caption: existing in BioGrid database [26]. The detailed protein interaction data are given in the **Datasets S5**  Differential interaction of the wTP53 and mTP53 protein. (XLS)  Click here for additional data file
Genes (609): ABL1, ADRB2, AFDN, AGO3, AKAP13, AKT1, ALB, AMFR, ANKHD1-EIF4EBP3, ANKS1A, ANP32A, ANTKMT, ANXA7, APEX1, AQR, AR, ARAF, ARHGEF2, ARHGEF7, ARL15, ARPC3, ARR3, ARRB1, ARRB2, ASF1A, ATF3, ATM, ATP5F1A, ATRIP, B2M, BAD, BAG2, BAG6, BAIAP2, BAIAP2L1, BANP, BAZ1B, BAZ2A, BCL3, BCLAF1, BIRC2, BIRC3, BRAF, BRD2, BRD4, BRD7, BTRC, C1QBP, CALCOCO1, CASP10, CASP2, CASP6, CASP8, CBX3, CBX7, CCAR1, CCDC85B, CCNG1, CD27, CDC5L, CDH1, CDK16, CDK17, CDK4, CDK5, CDK9, CDKN1A, CDKN2A, CENPA, CEP95, CFLAR, CGN, CGNL1, CHAF1A, CHEK2, CHGB, CHN2, CLASP1, CLK1, CLK2, CLK3, CLSPN, CNBP, COP1, COPS3, COPS5, COPS6, COPS8, CPAP, CRB2, CREBBP, CRIPTO, CRMP1, CRTC2, CRTC3, CSNK1A1, CSNK1D, CSNK2A1, CSNK2B, CSTF2, CTBP1, CTBP2, CTCFL, CTDP1, CTSB, CTSE, CTSL, CUL1, CUL4A, DAXX, DAZAP2, DCAF7, DCC, DDB1, DDX17, DDX27, DDX39B, DEK, DENND4A, DFFA, DHFR, DHX15, DIABLO, DISC1, DNAJB11, DNAJC9, DOCK7, DPT, DRC9, DTX3L, DYRK1A, DYRK2, E2F1, EDC3, EDN1, EEF1G, EEF2, EFEMP2, EHMT1, EID1, EIF5A, ELP1, EML3, EP300, EPB41L2, EPB41L3, ERBB3, ERC1, ERCC6, ESR1, EXO1, FAM13B, FAM53C, FBXW11, FGFR3, FKBP14, FKBP2, FKBP3, FOXO1, FOXO3, FOXO4, FRMD6, FRYL, FYRD1, FZD4, G3BP2, GABARAP, GABARAPL2, GADD45A, GATA3, GATAD2A, GATAD2B, GBF1, GNAS, GNL3, GNL3L, GORAB, GSK3A, GSK3B, GTF2E1, GTF2F2, H2AC20, H2AX, H2BC21, H3-3A, H3-4, H3C1, H3C6, H4C1, HAT1, HDAC1, HDAC3, HDAC4, HDAC5, HDAC6, HDAC7, HDAC8, HDGF, HEXD, HEXIM1, HGS, HIF1A, HIVEP2, HIVEP3, HJURP, HMMR, HNRNPH1, HNRNPUL1, HSP90AA1, HSPA1A, HSPA4, HSPA8, HSPA9, IGF1R, IGF2, IGFBP5, IKBKB, IMMT, ING1, INSIG2, INSM1, IPO13, IRF8, IRS2, ITCH, ITPRID2, KAT2A, KAT2B, KAT5, KAT6A, KAT7, KAT8, KDM4A, KHDRBS1, KIAA0408, KIAA0930, KIF1B, KIF1C, KIF23, KIF5B, KIF5C, KLC1, KLC2, KLC3, KLC4, KLHL12, KLHL13, KMT2A, KMT5A, KMT5B, KMT5C, KRT18, KRT31, KRT33B, KRT85, L3MBTL2, LAMA4, LAMP2, LAPTM4A, LARP1, LBR, LRIF1, LSR, LTBR, LUC7L2, LUC7L3, MAGED1, MAGOHB, MAP3K14, MAP3K2, MAP3K3, MAP3K5, MAPK1, MAPK3, MAPK6, MAPK9, MARK2, MARK3, MAVS, MBIP, MCM2, MCM3, MCM4, MCM5, MCM6, MCM7, MDC1, MDM2, MDM4, MED31, MEPCE, MEST, MFAP1, MGMT, MICALL1, MIEF1, MLF2, MLLT3, MORF4L1, MORF4L2, MPHOSPH9, MPRIP, MRPL28, MSL2, MSL3, MTA1, MTBP, MTOR, MYCBP2, MYH10, NADK, NASP, NBL1, NCOR1, NCOR2, NDEL1, NDRG1, NDUFA6, NDUFB11, NEDD4, NEDD4L, NEDD8, NEFL, NGFR, NOLC1, NOMO1, NOP56, NOTCH1, NOTCH4, NPM1, NR1H2, NR1H4, NR3C1, NUCLEOLIN, NUMB, OPTN, OSBPL3, PA2G4, PABPC1, PAFAH1B3, PAK1, PAK1IP1, PAK4, PARD3, PARP10, PBRM1, PCK1, PCM1, PCNA, PDCD4, PDE4D, PDLIM7, PELP1, PHF8, PHIP, PI4KB, PIK3C3, PIK3R1, PIN1, PLA2G2A, PLK1, PLPP2, PLPPR3, PML, POLR1E, POU5F1, PPFIBP1, PPIG, PPM1D, PPP2R1A, PPP2R1B, PPP2R2B, PPP2R2C, PPP2R2D, PPP4C, PRKCA, PRKCB, PRKCD, PRKCG, PRKCQ, PRKCZ, PRMT1, PRMT2, PRMT5, PRMT7, PRNP, PRP4K, PRPF19, PRPF38B, PRPF40A, PSMA3, PSMA7, PSMC1, PSMC3, PSMC4, PSMC5, PSMC6, PSMD1, PSMD10, PSMD11, PSMD2, PSMD4, PSME3, PTH, PTK2, PTPN3, PTPRS, PUF60, PYHIN1, RAB11FIP2, RAB8A, RABAC1, RABEP1, RABGEF1, RAC1, RACGAP1, RACK1, RAD21, RAD23A, RAF1, RAI14, RALGPS2, RALY, RASAL2, RASSF1, RASSF8, RB1, RBBP4, RBBP6, RBBP7, RBCK1, RCBTB2, RCC1, RCHY1, RCN2, REG1B, RFFL, RFWD3, RIC8A, RILPL2, RIPK1, RIPK2, RIPOR2, RMDN3, RNF11, RNF185, RNF31, RNPS1, ROBO1, RPA1, RPA2, RPAP1, RPL11, RPL23, RPL26, RPL5, RPLP1, RPS27, RPS27A, RPS27L, RPS3, RPS6KB1, RPS7, RRM2B, RRP1B, RUNX3, RYBP, S100A1, S100A2, S100A4, S100A6, S100B, SAMD4A, SAMD4B, SAMSN1, SAT1, SDC3, SEC61B, SEL1L3, SENP3, SERP1, SERPINB9, SERPINH1, SETD7, SETDB1, SF3B3, SFMBT1, SFN, SH3BP4, SH3BP5L, SHCBP1, SIRT7, SIVA1, SMAD1, SMARCA5, SMG7, SMN1, SMURF1, SNAI1, SNRNP200, SON, SOX4, SPOP, SPTSSA, SRC, SRGAP2, SRGN, SRRM1, SRRM2, SRSF10, SRSF3, STAU1, STUB1, STX5, STXBP1, SUMO1, SUMO2, SURF2, SUV39H1, SYNPO, SYNPO2, TAC1, TAF1, TAF1A, TAF1B, TANK, TBC1D1, TBP, TERF1, TERT, TF, THAP7, THRAP3, TIAM1, TJP2, TK1, TLX3, TMEM102, TNFAIP3, TNFRSF11A, TNFRSF12A, TNFRSF14, TNFRSF17, TNFRSF18, TNFRSF1A, TNFRSF1B, TNFRSF9, TNFSF9, TNIK, TOMM20, TP53, TP53BP1, TP63, TP73, TRA2A, TRA2B, TRADD, TRAF1, TRAF2, TRAIP, TRIM13, TRIM21, TRIM27, TRIM28, TRIM37, TSC1, TSC22D1, TSG101, TSPAN10, TTR, TUBA3C, TUBB2A, TUBB3, UBA2, UBC, UBE2A, UBE2D1, UBE2G2, UBE2I, UBE2U, UBE2Z, UBE4B, UBL4A, UCHL1, UCHL5, UIMC1, USHBP1, USP10, USP2, USP25, USP28, USP42, USP7, USP8, VIM, WDR62, WNK1, WRAP73, WWTR1, XRCC6, XRN1, YAP1, YWHAE, YWHAG, YWHAQ, YWHAZ, YY1, ZBTB21, ZNF668

Column: pone.0064838.s005.xls-wTP53-TP53
Genes (230): ABL1, AGO3, AKT1, AMFR, ANP32A, ANXA7, AR, ARR3, ARRB1, ATF3, ATM, BAG2, BAG6, BANP, BCL3, BRAF, BRD7, BTRC, CALCOCO1, CASP6, CASP8, CBX3, CCDC85B, CDK5, CDK9, CDKN1A, CDKN2A, CENPA, CFLAR, CGN, CHAF1A, CHGB, COPS3, COPS4, COPS6, CREBBP, CRMP1, CRTC2, CSNK1A1, CSNK2A1, CSNK2B, CSTF2, CTBP1, CTSB, CUL1, CUL4A, DCAF7, DCC, DDB1, DDX17, DDX27, DENND4A, DISC1, DTX3L, DYRK2, E2F1, EEF2, EHMT1, ELP1, EP300, EPB41L2, ESR1, FKBP2, FKBP3, GABARAPL2, GSK3B, H2AC20, H2BC21, H3-3A, H3-4, H3C1, H3C6, H4C1, HAT1, HDAC1, HDAC3, HDAC4, HDAC5, HEXD, HGS, HIF1A, HNRNPH1, HNRNPUL1, HSP90AA1, HSPA4, HSPA8, HSPA9, IGF2, IKBKB, IMMT, ING1, IRF8, ITCH, ITPRID2, KAT5, KHDRBS1, KIF5B, KIF5C, KLC1, KLHL12, KLHL13, LRIF1, LUC7L2, MAGED1, MAP3K3, MAPK3, MAPK6, MARK3, MBIP, MCM2, MCM3, MCM7, MDC1, MDM2, MEPCE, MGMT, MSL2, NCOR1, NDEL1, NEDD4, NEDD4L, NEDD8, NOP56, NPM1, NUCLEOLIN, OPTN, PABPC1, PAFAH1B3, PAK1, PBRM1, PCNA, PDCD4, PIK3R1, PIN1, PLK1, PML, POU5F1, PPFIBP1, PPM1D, PRKCA, PRMT1, PRMT5, PRMT7, PRP4K, PRPF40A, PSMA3, PSMC6, PSMD1, PSMD11, PSMD2, PSMD4, PTK2, PTPRS, PUF60, RAC1, RACK1, RAD21, RAD23A, RAF1, RAI14, RASSF8, RB1, RBBP4, RBBP7, RBCK1, RCC1, RFFL, RIC8A, RILPL2, RIPK1, RNF31, RPA1, RPA2, RPAP1, RPL5, RPLP1, RPS27A, RUNX3, SAMSN1, SERPINB9, SF3B3, SFN, SIRT7, SMN1, SRRM1, SRRM2, SRSF3, STAU1, SUMO1, SUMO2, SUV39H1, TBP, TERF1, TERT, TIAM1, TJP2, TNFAIP3, TNFRSF1A, TP53, TP73, TRA2B, TRADD, TRAF1, TRAF2, TRAIP, TRIM27, TRIM28, TSC1, TSC22D1, TTR, TUBB2A, TUBB3, UBC, UBE2D1, UBE2G2, UBE2I, UBE2U, UCHL5, UIMC1, USP28, USP7, VIM, WDR62, WWTR1, XRCC6, YWHAE, YWHAG, YWHAQ, YWHAZ, YY1

Column: pone.0064838.s005.xls-wTP53-IKBKB
Genes (216): ABL1, AKT1, ANP32A, ANXA7, AR, ARHGEF2, ARRB1, ARRB2, ASF1A, ATM, ATRIP, BAG2, BAG6, BAZ1B, BCLAF1, BIRC2, BRD4, BTRC, C1QBP, CALCOCO1, CASP10, CASP2, CBX7, CCDC85B, CDC5L, CDK4, CDK9, CDKN1A, CENPA, CFLAR, CLK2, CLK3, COP1, COPS4, COPS5, COPS6, CREBBP, CSNK1A1, CSNK2B, CTBP1, CUL1, CUL4A, DDB1, DHX15, DNAJB11, DOCK7, EEF1G, EHMT1, EID1, EIF5A, EP300, ERBB3, ESR1, FBXW11, FGFR3, FOXO1, FOXO3, GNAS, GSK3B, GTF2E1, GTF2F2, H2AC20, H2BC21, H3-4, H3C1, H3C6, H4C1, HDAC1, HDAC5, HDAC6, HIVEP2, HNRNPUL1, HSP90AA1, HSPA1A, HSPA4, HSPA8, HSPA9, IGFBP5, IKBKB, INSIG2, IRF8, ITCH, KAT8, KHDRBS1, KLC2, KMT2A, KRT18, LAMA4, LRIF1, LUC7L2, LUC7L3, MAP3K5, MAPK1, MAPK3, MARK2, MBIP, MCM2, MCM3, MDC1, MDM2, MDM4, MED31, MEPCE, MLLT3, MSL3, MTOR, NCOR1, NDRG1, NEDD4, NEDD8, NGFR, NOP56, NOTCH1, NPM1, NR1H2, NR3C1, PA2G4, PABPC1, PAK1, PARD3, PCK1, PCNA, PELP1, PHIP, PIK3R1, PIN1, PLA2G2A, PLK1, PML, POU5F1, PPP2R1A, PPP2R2D, PRKCA, PRKCB, PRMT2, PRP4K, PRPF40A, PSMA3, PSMC1, PSMC4, PSMC6, PSMD1, PSMD10, PSMD11, PSMD2, PSMD4, RAD21, RASSF1, RB1, RBCK1, RCN2, RIPK1, RIPK2, RNF185, RNPS1, RPA1, RPA2, RPL23, RPLP1, RPS27A, RPS6KB1, RPS7, S100A4, SENP3, SETDB1, SF3B3, SFN, SIVA1, SMG7, SMN1, SMURF1, SNAI1, SRC, SRRM1, SRRM2, SRSF3, STUB1, STXBP1, SUMO1, SUMO2, TAF1A, TBP, TERF1, TK1, TLX3, TNIK, TP63, TP73, TRADD, TRAF1, TRAF2, TRAIP, TRIM28, TRIM37, TSC1, TSC22D1, TUBB2A, TUBB3, UBC, UBE2D1, UBE2I, UBE2U, UCHL1, UCHL5, USP2, USP25, USP28, USP8, VIM, WDR62, XRCC6, YWHAE, YWHAG, YWHAQ, YWHAZ, YY1

Column: pone.0064838.s005.xls-wTP53-IRF8
Genes (221): ABL1, AKT1, AMFR, ANXA7, APEX1, AR, ARAF, ARHGEF7, ARRB1, ARRB2, ASF1A, ATM, ATRIP, BAG6, BAIAP2L1, BAZ1B, BIRC2, BIRC3, BRD4, BRD7, BTRC, CASP10, CASP8, CCDC85B, CDC5L, CDK4, CDK5, CDK9, CDKN1A, CDKN2A, CHEK2, CHGB, CLK1, CLSPN, COP1, COPS3, COPS4, COPS5, COPS6, COPS8, CREBBP, CRMP1, CSNK1A1, CTBP1, CTBP2, CTDP1, CUL1, CUL4A, DAXX, DCAF7, DCC, DDB1, DEK, DENND4A, DISC1, DRC9, DYRK1A, EEF2, EP300, ESR1, FOXO3, FRMD6, G3BP2, GABARAP, GABARAPL2, GSK3B, H2AC20, H2BC21, H3-3A, H3-4, H3C1, H4C1, HDAC1, HDAC3, HDAC5, HDAC6, HDAC7, HDGF, HGS, HIF1A, HNRNPUL1, HSP90AA1, HSPA1A, HSPA4, HSPA8, HSPA9, IGF2, IKBKB, IMMT, ITCH, KAT2B, KAT5, KAT8, KHDRBS1, KIF5B, KLC2, KRT18, LAMA4, LARP1, LRIF1, LUC7L2, MAP3K3, MAP3K5, MAPK3, MAPK9, MARK3, MAVS, MCM2, MCM3, MCM4, MCM5, MCM6, MCM7, MDM2, MDM4, MSL2, MTOR, NASP, NCOR1, NCOR2, NEDD4, NEDD4L, NEDD8, NOLC1, NOP56, NOTCH1, NPM1, NR1H2, NUCLEOLIN, PAFAH1B3, PCK1, PCM1, PCNA, PDCD4, PHF8, PIN1, PLA2G2A, PPP2R1A, PPP2R1B, PPP2R2B, PPP4C, PRKCD, PRKCZ, PRMT5, PSMA3, PSMA7, PSMC3, PSMC4, PSMC5, PTPRS, RAB8A, RABAC1, RABGEF1, RAC1, RACK1, RAD21, RB1, RBBP4, RBBP7, RCC1, RIPK1, RNPS1, RPA2, RPL11, RPL23, RPL5, RPS27A, RPS6KB1, RPS7, RRP1B, RUNX3, S100A1, S100B, SAMSN1, SERPINH1, SETDB1, SFN, SMAD1, SNRNP200, SRRM1, SRRM2, STUB1, STX5, SUMO1, SUMO2, TANK, TBP, TERF1, TERT, TF, THAP7, TK1, TNIK, TP53BP1, TRAF1, TRAF2, TRAIP, TRIM28, TRIM37, TSC1, TSC22D1, TSG101, TUBA3C, TUBB2A, TUBB3, UBC, UBE2D1, UBE2I, UBE2Z, UCHL1, UCHL5, USP42, WDR62, WNK1, XRCC6, YAP1, YWHAE, YWHAG, YWHAQ, YWHAZ, YY1
